Paper: PMC4606937
Source: Rummagene, which extracts columns of genes from supplementary tables. Genes are given as human symbols even where the study used another organism, and not in the table's order.

Column: v1.xml-Table_2-Gene
Genes (10): APOE, CBS, CYBA, GSTM1, GSTP1, GSTT1, IL6, NOS3, S1PR1, SOD2

Column: v1.xml-Table_3-Gene
Genes (9): APOE, AS3MT, GSTM1, GSTP1, HMOX1, IL6, NOS3, PNP, TNF

Column: v1.xml-Table_4-Gene
Genes (13): APOE, AS3MT, CBS, CYBA, GSTM1, GSTP1, IL6, MTHFR, NOS3, PNP, SOD2, TNF, VCAM1
